Gene lists read by software from the paper's tables and supplementary files (Rummagene). Names were converted to human gene symbols, whatever the organism studied; row order is not kept.

Genes (117): MTERF1, MRPL33, YARS2, MRPS21, MRPS15, RARS2, MRPS9, MRPL13, KGD4, MRPL43, MARS2, MRPL11, MRPL55, PTCD3, MRPL35, MRPL17, MRPL48, MRPL51, MRPS26, TUFM, GFM2, MRPS2, MRPS22, MRPS16, MRPS33, MRPS18A, LARS2, HARS2, MRPL52, MRPL14, MRPL22, MRPL32, MRPS18C, LRPPRC, MRPL36, MRPL27, MRPL37, MRRF, MRPL40, MRPL45, MRPL20, FASTKD2, MRPS27, MRPL54, MRPS30, MTERF4, MTRF1, MRPL2, MRPL24, MTIF3, MRPL34, MRPL9, SARS2, MRPS23, EARS2, MRPL16, MRPL18, GFM1, MRPL3, AARS2, SLIRP, MRPL50, PTCD1, MRPL23, MRPS6, TSFM, MRPL21, IARS2, MRPL38, WARS2, MRPL30, MRPL41, MRPL53, FARS2, MTERF3, MTIF2, MRPS24, PARS2, DARS2, MRPS17, NARS2, MRPL19, PTCD2, KARS1, MRPS14, MRPS11, MRPS31, MRPL10, MRPL58, CARS2, MRPS7, MRPL1, MRPS5, MRPL44, MRPL47, MRPL12, MRPS35, MRPL46, TARS2, MRPS10, MRPL49, MRPS25, MTRF1L, FASTKD5, MRPL4, MTERF2, GARS1, MRPL42, VARS2, MRPS28, MRPS34, MRPS12, MRPL57, MRPL15, MRPL28, MRPS18B, MRPL39
Column: mmc1.docx-0-Gene_or_definition; mmc4.xlsx-MT117_Genes-Unnamed_2

Genes (106): RPL35, RPS27A, OAS3, RPL28, RPL17, RPS28, RPS10, RPS3A, BST2, RPL34, ALDH1L2, TYMS, RPS24, RPL5, RPS18, MTHFR, RPL14, RPL23A, RPS15, RPL39, RPL23, RPLP0, RPS9, RPL29, RPS29, RPLP1, RPS20, RPS7, RPL3L, RPL12, RPL11, RPL21, RPL4, ISG15, RPL36A, RPS27L, IFIT1, RPS6, ALDH1L1, RPL6, IFIT2, RPS4X, RPS19, MTHFD2L, RPL7A, RPS17, RPL13, RPL9, IFIT3, RPL35A, RPS14, RPL26, RPL10A, RPL8, RPL7, RPS12, RPS13, RPS2, RPL32, SHMT2, RPL18, DHFR, RPS3, RPL31, RPL10L, RPS23, STAT1, RPS27, RPS11, STAT2, IRF7, OAS1, RPS25, IRF1, MTHFD1, RPS5, RPL39L, MTHFD1L, RPL22, RPL30, MTHFD2, RPS16, RPLP2, OAS2, RPS21, RPL10, RPL13A, RPL3, RPSA, SHMT1, RPS26, RPL15, RPL19, RPL24, RPL38, RPS15A, RPL27, RPL41, RPL37A, RPL27A, MX1, RPL18A, RPS8, RPL36, MTR, RPL37
Column: mmc4.xlsx-Context_GeneLists-Gene

Paper: PMC13782924
